Paper: PMC2786169
Gene lists read by software from the paper's tables and supplementary files (Rummagene). Names were converted to human gene symbols, whatever the organism studied; row order is not kept.

Column: v1.xml-Table_1-Ligand
Genes (37): AMH, BMP5, BMP6, BMP7, BTC, CCL23, CCL4, CCL7, CD40LG, CD70, CXCL2, CXCL5, CXCL9, DLK1, EFNA1, EFNA3, EFNA5, FASLG, FGF1, FGF13, FGF17, FGF3, FGF8, IFNA8, IFNG, IL13, IL16, IL18, IL1RN, INHA, INHBB, NRG1, TGFB1, TGFB2, TNFSF4, TNFSF8, VEGFD

Column: v1.xml-Table_1-Receptor
Genes (33): ACVR2A, ACVR2B, AMHR2, BMPR1B, BMPR2, CCR1, CCR5, CD27, CD4, CD40, CXCR2, CXCR3, EGFR, EPHA1, EPHA4, EPHA5, ERBB3, FAS, FGFR2, FGFR3, FGFR4, IFNAR2, IFNGR1, IL13RA2, IL18R1, IL1R1, IL4R, KDR, NOTCH4, TGFBR1, TGFBR2, TNFRSF4, TNFRSF8
